Paper: PMC7214672
Gene lists read by software from the paper's tables and supplementary files (Rummagene). Names were converted to human gene symbols, whatever the organism studied; row order is not kept.

Column: fmed-07-00149.nxml--Protein_involved
Caption: these discussed cholestatic diseases associated with bile transport and signaling can be found in **Table 1**  Cholestatic diseases associated with bile transport and signalingATP8B1ABCB11ABCB4TJP2NR1H4*varies based on diseaseABCG5/G8ABCC2SLCO1A2, SLCO1B3CFTRJAG1, NOTCH2PKHD1
Genes (7): ABCB11, ABCB4, ATP8B1, CFTR, NR1H4, PKHD1, TJP2

Column: fmed-07-00149.nxml--Gene_s
Genes (8): ABCB11, ABCB4, ABCC2, ATP8B1, CFTR, NR1H4, PKHD1, TJP2
